Paper: PMC5643318
Gene lists read by software from the paper's tables and supplementary files (Rummagene). Names were converted to human gene symbols, whatever the organism studied; row order is not kept.

Column: 41598_2017_Article_13440.nxml--Unnamed_0
Caption: protein HMG-I/HMG-Y (HMGA1) with a localization probability of 1.00, within both the overexpressed- and silenced-MCM**2**  Significantly regulated phosphosites in MCM2 phosphoproteome with no change in protein abundance from the global siMCM2 proteome in lung cancer cellsLog2 ratio (siMCM2/CTL)aCANXDEKHMGA1PDAP1PGRMC2NUMA1ST13
Genes (38): SRSF1, RANBP2, MYBBP1A, RRP1B, PDAP1, CNOT12, UTP18, HDGF, BOP1, VPS50, CLIP1, BOD1L1, SRRM2, STUB1, SPTBN1, CANX, ECPAS, DEK, PPP1R12A, RBM14, PA2G4, THRAP3, CCDC86, HNRNPUL2, PGRMC2, HMGA1, NUMA1, ST13, H1-5, TUBA1C, NUCLEOLIN, MYH9, RPS6, PLEC, RTN4, NOC2L, RRM2, DBN1

Column: 41598_2017_Article_13440.nxml--Protein
Genes (7): NUMA1, CANX, DEK, PDAP1, PGRMC2, HMGA1, ST13

Column: 41598_2017_13440_MOESM3_ESM.xls-Supplementary_Table_S2-Unnamed_3
Caption: phosphoproteins in MCM2-overexpressed A549 and MCM2-silenced H1299 cells (Fig. 3a, Supplementary Tables S1 and **S2**)  Supplementary Table S2
Genes (702): HIRIP3, WDR44, MCM2, KLRF2, KPNA3, SEC24C, PML, SP100, POLR2A, FXR2, RNF213, TRIP10, CAD, ARHGAP12, WIPF2, USP10, STT3B, PPP2R5D, ZNF106, PPFIBP1, TBC1D10B, HSPB1, TFIP11, CHD1, CDC42BPB, MED24, UNG, SLC4A1AP, PLEC, EIF4B, OXCT2, HNRNPC, XK, PDCL, PRKAR2A, GINS2, PSMD1, HDGF, MKI67, MACF1, C1orf35, GPN1, PHF6, ANTXR1, YAP1, PFKFB3, AFAP1, EIF5, PUM2, LATS1, SASH1, CTU2, CAVIN3, DDX41, LARP7, ERC1, G3BP1, CAMSAP2, OPTN, HNRNPU, SPTBN1, NUDC, SENP3, IFRD2, PLCB4, ADD3, PATL1, OSTF1, DCAF6, TAF15, PGM2L1, VIRMA, RAD18, RALBP1, AKT1S1, ERRFI1, THUMPD1, BAG3, UNC93B1, BZW2, PRP4K, GALNT8, FLNB, IGF2R, WTAP, PPIG, DEK, GIGYF2, TSGA10, SLC26A8, ITSN2, UBXN7, BIRC6, ZNF347, TJAP1, UTP14A, DNAJC2, HSPA1A, MYO9B, RMDN3, ZNF654, LIMCH1, HMGN1, PGRMC1, KNTC1, SMARCC2, TFPT, GTPBP1, RANBP2, SKIC2, IL36B, PSEN1, LEO1, SAFB, STRN, WNK1, GOLGA4, PRKRA, EPS15L1, PRRC2C, CSRP1, LMNB1, DSG2, CDS2, PNISR, CGN, SH2D4A, DOCK10, NOP2, PABIR2, EIF3B, LEMD3, PPP6R3, FLNA, NCAPG, PWP1, OSTM1, HNRNPA3, OSBP, EIF2A, AAK1, DYNC1I2, SGPP1, PPA2, CD2BP2, FAM53C, SRGAP2, DDX3X, RNF20, TGFB1I1, BAP1, CCDC6, PRG4, HSDL1, CDK12, C2CD5, NOL8, CTR9, FUNDC2, PTPN12, TRIP12, TCOF1, SRSF1, KLHDC4, TCEA1, SIPA1L3, YBX3, RAD23B, CTPS1, CDC42EP3, CLASP1, MYO1E, EIF1AD, RSF1, WRAP53, RTN4, RBM15, TMX1, LSM14A, HELLS, CDC23, SORBS3, CTNNA1, PHLDB2, EIF4EBP1, TP53BP1, PABIR1, BUD13, ACACA, TBC1D15, RRBP1, EML4, HUWE1, ABCC3, TK1, NCBP1, FTSJ3, RANGAP1, TRIP11, PCM1, PALLD, TPD52L2, EEF1B2, SRP72, LRRFIP1, RRP12, UHRF1, BOP1, TMF1, TOP2B, PLCD3, REPS1, PRKD3, RBM33, EME1, PRCC, FOXK1, MVP, B3GALNT1, MAP1B, PPP1R12A, NCAPD2, DUS3L, ITPRID2, MYH9, NMD3, RBM39, NPM1, SCML2, SPTAN1, CHAF1B, PA2G4, SSB, PACS1, AATF, SQSTM1, ZMYM4, NIBAN2, TNS3, THRAP3, PCYT1A, GTF2F1, PCBP1, RBBP4, GATAD2A, MORC2, NUP214, TTC28, GON4L, KAT7, STRN4, KMT2B, ARHGAP35, CHLSN, PSMA3, PHF3, STX4, ZFC3H1, EIF3G, CFAP61, PPP1R14A, NOP56, MDC1, KPNA2, KRI1, CIC, GAPVD1, RIOK2, APC, RSL1D1, HAUS3, GFPT1, MYPN, PHACTR4, DNTTIP2, CBX3, BNIP2, TOP2A, PAK4, ATF2, LRRC47, MCRS1, SUDS3, PHF10, NCOA7, GATAD2B, SMN1, SF1, CAP1, UTP18, TMEM184B, PLA2G4A, VIM, DDB2, DNAJA2, TRAFD1, LMNB2, CTTN, WIZ, GCFC2, PRDM15, HMGA1, SLC4A2, RIF1, FCHO2, ATRX, PRKAA1, ATG4B, AKAP13, NAP1L4, KTN1, TOR1AIP1, SRPK2, BICC1, HSPH1, SCAF1, THOC5, SEC16A, NCOR2, HABP4, AP3B1, VPS50, RNF4, ARK2N, TRIO, MAP4, FOSL1, LRRFIP2, TRIM33, NOLC1, NUCLEOLIN, DOCK5, RBM10, PI4K2A, NUP98, TSLIG2, DKC1, MAP3K4, INTS7, CDK13, BAG6, HTATSF1, BICD2, RPP30, KIF4A, ASPM, RPLP2, RERE, EPHA2, SF3B1, RPL22L1, KIF21A, SRSF2, EGFR, VCAN, ARHGEF11, ARFGEF2, RCOR1, PARVA, AHNAK, CLINT1, SMARCAD1, NAF1, BMS1, MATR3, NUAK2, MAVS, MPRIP, NAA15, PTPN2, PXN, NOP58, NUMA1, YWHAQ, GBF1, MYO18A, SMARCC1, PDAP1, SLC7A6OS, ATP8B1, RRAS2, DDX21, MARCKS, DBN1, PSIP1, IWS1, ZNF185, MPL, RBL1, TJP1, GRAMD1A, ERBIN, EPS8L2, GNL1, EPB41L2, DTD1, MTDH, TRIM24, MAPRE1, FKBP15, DOCK7, TBC1D4, SRFBP1, PNN, ACIN1, ZC3H18, RMI1, RRP1B, EIF5B, MLPH, SIKE1, PPAN, SRSF7, EDC4, ACBD5, CCNL1, PPP1R11, ZC3HC1, FAM169A, YJU2, MFAP1, USP39, CBX5, BLOC1S3, IRF2BPL, DNAJC1, CLCN1, TBC1D5, FNDC1, BCLAF1, NSD1, RNF10, PUS1, ZBTB7A, SRSF11, B3GNT7, PDS5B, GTF3C1, XPO6, ZNF594, NSUN2, ZFP36L1, HSP90B1, ALKBH5, RCC1, SRRM1, NOM1, RALY, CEP112, RFC1, SON, TRIM56, QSER1, RPS3A, ADD2, TTC7B, SETX, CASC3, DNAJC5, MPHOSPH8, PPM1G, EIF3K, CCDC43, SLC20A2, SF3A1, HDGFL2, CENPA, BCL2L14, ABCF1, NDRG1, ATF7, HSP90AA1, RPTOR, NELFE, PARN, CERS2, CHAMP1, BOD1L1, KPNA4, TXLNA, SRPK1, CHMP2B, CLASP2, YWHAZ, PRPF31, CHD8, PHRF1, ALS2, CEP170, MPHOSPH10, OGFR, CTNND1, ATXN2L, UBR2, CHD7, SRSF10, DHX34, DDX46, RBM25, MIER3, RNF113A, DAXX, MTCL1, SETD2, UBE2J1, SPAG9, HNRNPA1, XPC, HNRNPK, MAP1S, PLEKHG3, SEC31A, PRRC2A, CAST, CTDP1, EXOSC9, KCND3, RRP8, GOLGA8A, LMNA, ARHGAP5, BAZ1B, SLK, FIP1L1, CPSF2, STARD9, BAZ1A, C1orf52, PSMD2, XRCC1, NIFK, AHNAK2, STK10, ZRANB2, HSF1, MAP3K7, NUFIP1, SRSF9, PRR12, EPRS1, H1-5, RPS6KA4, TAOK3, RBMX2, LRRC3B, RAD9A, RBM17, CEP43, PPFIA1, DHX16, SFSWAP, BIN1, VPS4B, RABL6, HDAC1, IRX5, STMN1, CNOT12, MAGEA4, NOP14, SLC23A2, LARP4, DDX54, FANCL, PRMT3, ROCK2, SRPRA, ESYT2, C9orf78, FLNC, SPEN, PRKAR1A, SNIP1, ZMYND8, ERCC5, CDC26, ERF, PTGES3, WDR62, RAD23A, SERBP1, CLNS1A, RPS6, MYBBP1A, AGFG1, TOM1L1, CUL4A, BCL9L, MDP1, MYEF2, ARL6IP4, RPL23A, LIMA1, GIT1, ARHGAP1, EPB41L1, WAC, OTUD4, BRD1, SCRIB, NUCKS1, LUC7L3, MAPK1, TRIM16, CCDC86, IGF2BP2, DPYSL3, MISP, LMO7, HNRNPUL2, BLTP3A, LIG1, TPI1, NRDC, ATP2B1, SURF2, CARHSP1, EHBP1, DYNC1LI1, VAMP4, NUP188, PEA15, CANX, KIAA1143, UBR4, EFHD2, DPYSL2, CAVIN1, GPS1, IRF2BP2, ITGA3, PALM2AKAP2, UBE2O, ARGLU1, IRS2, RIOK1, JPT1, CLIP1, SORT1, TACC2, NOC2L, GFPT2, NDRG3, FXR1, ZNF609, AKAP12, POLR1G, UBAP2L, SH2B1, MYH10, HMOX1, RB1, PKP2, ACLY, MEPCE, TTLL12, SMC4, RETREG3, PFDN4, USO1, HDAC2, RRM2, RFLNA, PDIA6, HTT, MACROH2A2, YBX1, RBM7, SEC22B, TPR, SF3B2, SNAPC5, WAPL, ECPAS, SYNM, XRN2, RBM14, SLC2A1, RPS3, EEF1D, ZNF638, PROSER2, LARP1, U2AF2, ZC3H13, SNW1, PKP3, DIDO1, PGRMC2, SRRM2, NPAS2, UTP3, MAP7D1, STUB1, CPD, ANLN, COPB2, PELP1, PKN2, ZC3H4, PAXBP1, DDX55

Column: 41598_2017_13440_MOESM4_ESM.xls-Supplementary_Table_S3-Unnamed_3
Caption: that were significantly regulated in response to MCM2 overexpression and silencing respectively (Supplementary Tables **S3**)  Supplementary Table S3
Genes (122): SRSF2, RPS6, UBAP2L, UNC93B1, JPT1, IRF2BP2, BICC1, APC, NUMA1, DEK, MPL, HMGN1, AHNAK, RFC1, ATF7, DYNC1LI1, HNRNPC, TOR1AIP1, BCLAF1, EEF1B2, C1orf35, BZW2, KIF21A, MTDH, FOXK1, HIRIP3, EIF5B, MYBBP1A, PLEC, PPM1G, SGPP1, BIRC6, SRFBP1, PCYT1A, PGRMC2, VIM, CCNL1, HMGA1, OSBP, PRRC2A, KIF4A, COPB2, BCL9L, NIBAN2, PRG4, AP3B1, POLR1G, CTPS1, FLNB, NCAPG, HSP90AA1, SRRM1, MAPK1, CGN, CANX, HSPB1, B3GALNT1, VCAN, PHRF1, RBM10, SEC16A, TRIO, RSF1, PALLD, MPRIP, CBX3, LSM14A, LARP7, PRP4K, TOP2A, PNISR, UBE2O, CDC26, USO1, THRAP3, WNK1, NOP56, ACIN1, NUCKS1, DNAJC2, ATF2, RALY, MCM2, PNN, OSTF1, RPS6KA4, STRN4, ABCF1, PATL1, LARP1, PRR12, SMN1, GTF3C1, TOP2B, UTP14A, RBM7, SPTBN1, MAP1B, PHLDB2, SF3B1, WDR44, CCDC86, RBM17, ZC3H13, SCAF1, NCOR2, PDAP1, SRSF11, RMDN3, SRPK1, AFAP1, FLNA, ZNF654, HTATSF1, RIOK1, YWHAZ, DDX41, ARL6IP4, RRAS2, TJP1, EPHA2, ADD2

Column: 41598_2017_13440_MOESM7_ESM.xls-Supplementary_Table_S6-Unnamed_2
Caption: Supplementary Table S6
Genes (46): STAT1, PTBP2, KRT18, SGTA, MCM7, ACTR3, SEC24A, ARPC2, HNRNPA0, RTN4, ARPC1B, CMPK1, TECR, RPRD1B, MAPRE1, PGAM1, BICC1, EHD4, FAF2, RAP1B, MCM3, MCM6, HMOX1, PSAT1, EEF1A2, MCM5, KRT80, EZR, CRYZ, FUBP3, SQSTM1, KRT8, DAZAP1, ARPC4, PRPS2, ITGA3, ERO1A, HMGCS1, FMNL3, LYPLA1, MCM2, HMGN1, ARPC3, VPS16, RAD23B, MCM4

Column: 41598_2017_13440_MOESM2_ESM.xls-Supplementary_Table_S1-Unnamed_3
Caption: on 753 phosphoproteins in MCM2-overexpressed A549 and MCM2-silenced H1299 cells (Fig. 3a, Supplementary Tables **S1**)  Supplementary Table S1
Genes (718): ERF, EIF4EBP1, LRRFIP2, PDS5B, OSTM1, PACS1, CDC42EP3, HTATSF1, EXOSC9, CAST, YAP1, MCRS1, PDCL, SLC4A1AP, MAPRE1, JUN, LUC7L3, MPL, PA2G4, WDR44, HIRIP3, NOP2, NRDC, LRRC3B, DKC1, TFIP11, RSF1, GNL1, MYO1E, PALM2AKAP2, PHLDB2, HNRNPK, FNDC1, BAG3, BCL2L14, JPT1, KIF4A, MVP, SRSF11, PWP1, EDC4, MAP4, EPS15L1, PHF3, LIMCH1, MYPN, CIC, TUBA1C, CHAMP1, CHD8, INTS7, DCAF6, RNF213, NACA, LMNA, HMGN1, YBX1, HSF1, IRF2BPL, PHF6, XRN2, LCK, RIF1, GPN1, KCND3, C2CD5, EGFR, SRRM1, ARL6IP4, ZFP36L1, ATF7, BAP1, BCL9L, NIBAN2, HTT, SRSF10, SURF2, TMPO, UBXN7, HSP90B1, HSDL1, HNRNPA3, QSER1, DEK, PRPF31, SMN1, RPS3A, NUCLEOLIN, MAP1B, RNF4, ZNF654, EIF3G, BAZ1A, FLNB, GALNT8, MACF1, SH2B1, CTPS1, PATL1, PRKAR1A, FAM169A, RNF20, HDGF, CTNND1, RBMX2, MAVS, MAP7D1, HSPA1A, BLTP3A, GTF2F1, SRPRA, MED24, SPAG9, REPS1, PPP6R3, USP10, DOCK10, CLASP1, ERBIN, AKAP13, RPS6KA4, NCAPG, PI4K2A, SH2D4A, SRSF7, NOP56, EIF4B, MAGEA4, PABIR1, LIG1, BLOC1S3, RIOK1, TJP1, HMOX1, EIF3K, ZNF106, ARHGAP12, OPTN, GIGYF2, G3BP1, FXR1, SMARCC2, KPNA3, RBL1, PPFIA1, PPP2R5D, CARHSP1, GATAD2A, SLC20A2, FANCL, USO1, VPS4B, NOM1, PHF10, SERBP1, TMF1, ITGA3, ALS2, STARD9, PLA2G4A, NUDC, ROCK2, NUAK2, NIFK, ARHGEF11, LRRFIP1, MYEF2, ERCC5, ATG4B, MPHOSPH8, RBM17, CSRP1, NUP214, RPS6, NOLC1, ZNF185, PRKAA1, RRM2, POLR2A, NMD3, BZW2, CFAP61, ZC3H4, UBE2J1, SMC4, DIDO1, OXCT2, OSTF1, EIF5, RALY, XRCC1, CEP170, NUFIP1, TRIM16, PPIG, PSMD2, NCOA7, KPNA2, ARGLU1, EHBP1, TTC7B, PML, SCAF1, NDRG1, BICC1, RAD18, SLC4A2, ACBD5, SMARCC1, RPL23A, HNRNPA1, PKP3, SGPP1, KNTC1, NAP1L4, NPM1, PSMA3, DNAJA2, DNAJC1, NOP14, GON4L, RBM33, CCDC43, EIF2A, C1orf52, WIZ, FLNC, SF3A1, UBE2O, DAXX, PLEKHG3, SKIC2, CLINT1, DTD1, KAT7, SRSF2, RAD23B, PPP1R2B, ERRFI1, PRKRA, RRAS2, ARHGAP35, TOP2A, DBN1, NCBP1, CD2BP2, RBM7, MYH9, GCFC2, MARCKS, DOCK7, MORC2, CUL4A, ARHGAP5, AKAP12, SF3B1, PTPN2, VIM, UTP3, RNF10, LARP7, SMARCAD1, ZNF638, SYNM, ANLN, CHD1, STUB1, FKBP15, AP3B1, CTTN, TSGA10, PRR12, NCOR2, RANBP2, PRKAR2A, APC, LMNB1, SSB, UTP14A, LSM14A, EIF5B, TBC1D15, ATRX, PCBP1, SRPK1, EML4, DDX54, MIER3, GATAD2B, DYRK1B, NELFE, BAZ1B, CERS2, GTF3C1, EME1, EPB41L1, THRAP3, KRI1, ECPAS, CTU2, SCML2, PFDN4, CDK12, PTGES3, HDAC1, PGRMC1, KIAA1143, CBX3, SUDS3, RPL22L1, PPAN, WRAP53, PRRC2C, MACROH2A2, AGFG1, MAP3K4, EPS8L2, TPR, ANTXR1, PFKFB3, WAC, HSPH1, LEMD3, BICD2, FAM53C, CDK13, RBBP4, PALLD, HAUS3, RMDN3, BOD1L1, SENP3, PPA2, CEP43, GSK3B, NDRG3, HSP90AA1, DNAJC2, BCLAF1, DSG2, PUS1, CAMSAP2, PRG4, EPRS1, SLC23A2, PPP1R14A, TBC1D10B, SLC7A6OS, ARK2N, NCAPD2, ATF2, SP100, STX4, RETREG3, NUP98, ZNF347, CHLSN, CTNNA1, STT3B, PARVA, TSLIG2, WDR62, U2AF2, RFLNA, GAPVD1, AATF, DNAJC5, ADD2, SNW1, ARHGAP1, PRCC, TGFB1I1, SEC22B, IL36B, BOP1, UBR4, PRRC2A, SETD2, SIPA1L3, SPEN, DHX34, C1orf35, RBM39, YBX3, HABP4, EIF3B, CAVIN3, NPAS2, RALBP1, TBC1D5, SEC16A, LIMA1, TRIP10, SFSWAP, UBAP2L, PROSER2, HSPB1, OSBP, MAP3K7, RPLP2, FUNDC2, ZBTB7A, HELLS, PDIA6, CLNS1A, CCDC6, ZMYND8, TRIM33, C9orf78, LARP1, RCC1, RPP30, CCDC86, UTP18, BNIP2, PGM2L1, PEA15, BIN1, TAOK3, DDX46, PRKD3, COPB2, PSEN1, BRD1, PABIR2, TRIP12, HNRNPH2, SQSTM1, BIRC6, TBC1D4, SORBS3, MTDH, MAP1S, ABCC3, HDAC2, SCRIB, CHMP2B, CAP1, TOR1AIP1, YJU2, LMO7, SLC2A1, NAA15, EIF3C, IRF2BP2, PHRF1, EFHD2, AAK1, PGRMC2, GOLGA8A, SRPK2, SASH1, TOP2B, SRP72, SNAPC5, IWS1, CLIP1, YWHAQ, HSP90AB1, NUP188, ACIN1, SRFBP1, STMN1, ERC1, MYO18A, LARP4, NOL8, ATXN2L, RRP12, RFC1, MPRIP, MATR3, THOC5, SIKE1, B3GNT7, PHACTR4, SRSF1, KLRF2, WTAP, ACACA, RPS3, ZRANB2, DDX3X, FIP1L1, ZC3HC1, PLEC, DOCK5, MPHOSPH10, RANGAP1, MYH10, TACC2, RRP8, PELP1, GPS1, AKT1S1, ARFGEF2, XK, FLNA, ITSN2, DPYSL3, RBM15, CDC23, DDX41, TP53BP1, PTPN12, MDP1, SLK, PSMD1, VPS50, EPHA2, SRSF9, PCM1, GFPT2, TJAP1, STK10, ZC3H18, AHNAK, CDC26, SEC24C, EPB41L2, ACLY, TMX1, RABL6, ALKBH5, IRX5, HMGA1, TFPT, TRAFD1, RTN4, ZFC3H1, PKN2, CGN, XPO6, PUM2, TMEM184B, ATP8B1, EEF1D, VAMP4, PSIP1, CASC3, STRN4, IFRD2, ZMYM4, RB1, SRGAP2, CANX, KIF21A, NSUN2, NUCKS1, RMI1, WAPL, HNRNPUL2, CAVIN1, ASPM, TTC28, MYL12A, IGF2BP2, UHRF1, PPM1G, TRIM24, PLCD3, POLR1G, RCOR1, ATP2B1, TOM1L1, TCEA1, RERE, YWHAZ, SRRM2, FOXK1, STRN, PNISR, DDB2, SPTAN1, GFPT1, PAK4, GINS2, PPP1R12A, ADD3, KTN1, THUMPD1, SORT1, CENPA, DPYSL2, TAF15, AHNAK2, CAD, NUMA1, ESYT2, XPC, MCM2, AFAP1, CPSF2, PPP1R11, DNTTIP2, HNRNPU, SAFB, RBM10, EEF1B2, ST13, LRRC47, SNIP1, TRA2B, DDX21, TPI1, UNC93B1, H1-5, BUD13, GRAMD1A, HNRNPC, CHD7, TPD52L2, RSL1D1, BMS1, IGF2R, VIRMA, PPFIBP1, FCHO2, PCYT1A, TRIP11, GTPBP1, PKP2, MLPH, DYNC1LI1, GBF1, PARN, TRIO, OGFR, NAF1, PLCB4, WNK1, TK1, GOLGA4, CHAF1B, IRS2, DUS3L, UNG, FXR2, NOP58, RRBP1, LMNB2, SETX, RNF113A, SF3B2, MFAP1, BAG6, RIOK2, SLC26A8, ZNF609, LATS1, RAD23A, MTCL1, CEP112, SEC31A, NSD1, FTSJ3, RRP1B, CTDP1, HUWE1, CBX5, SON, PNN, TXLNA, CDC42BPB, CLASP2, CLCN1, WASHC2A, UBR2, SPTBN1, CPD, ABCF1, PRDM15, DYNC1I2, TRIM56, MDC1, CNOT12, ITPRID2, MAPK1, USP39, RAD9A, PXN, WIPF2, DDX55, NOC2L, SF1, PRP4K, PRMT3, KMT2B, FOSL1, LEO1, OTUD4, CDK1, KPNA4, RPTOR, CCNL1, MISP, TNS3, B3GALNT1, CTR9, VCAN, RBM25, KLHDC4, MYBBP1A, MKI67, PDAP1, HDGFL2, TTLL12, EIF1AD, PAXBP1, DHX16, ZNF594, GIT1, TCOF1, RBM14, ZC3H13, MEPCE, MYO9B, CDS2

Column: 41598_2017_13440_MOESM5_ESM.xls-Supplementary_Table_S4-Unnamed_3
Caption: significantly regulated in response to MCM2 overexpression and silencing respectively (Supplementary Tables S3 and **S4**)  Supplementary Table S4
Genes (61): WAPL, RFLNA, CHD8, ECPAS, MYBBP1A, STK10, CCDC43, RTN4, DBN1, RRP1B, TBC1D5, HMGA1, UTP18, THRAP3, HMOX1, MYH9, RBM14, ATF2, CANX, RBL1, RPS6, MAPRE1, PPP1R12A, CCNL1, PGRMC2, PCM1, MTCL1, PDAP1, RRM2, TSGA10, CNOT12, SRSF1, RAD9A, BOP1, PA2G4, SQSTM1, MCM2, NUCLEOLIN, CLIP1, CCDC86, VPS50, STUB1, HDGF, SYNM, NUAK2, HTATSF1, CGN, SRRM2, NOC2L, DEK, PLEC, SGPP1, CHAF1B, NUMA1, RANBP2, PRRC2A, SEC31A, H1-5, HNRNPUL2, SPTBN1, BOD1L1
